Paper: PMC8119968
Gene lists read by software from the paper's tables and supplementary files (Rummagene). Names were converted to human gene symbols, whatever the organism studied; row order is not kept.

Column: 41598_2021_Article_89749.nxml--NFL_correlation
Caption: Significant correlations between NFL value and inflammatory markers are reported in Table **3**  Correlations between NFL and inflammatory markers at baseline, 12 and 24 months of follow–upRhoTNF-R1sIL-6RTIMP-1IL-8IL-1βIL-6TNFαCCL5
Genes (5): CCL5, IL6, RHOD, TIMP1, TNFRSF1A

Column: 41598_2021_89749_MOESM1_ESM.docx-0-M0
Caption: plasmatic cytokine levels and variations in MMSE or ADASCog scores were found (Supplementary table **1**)  Supplementary Tables
Genes (5): CCL5, IL6, NEFL, TIMP1, TNFRSF1A
